Paper: PMC7824259
Gene lists read by software from the paper's tables and supplementary files (Rummagene). Names were converted to human gene symbols, whatever the organism studied; row order is not kept.

Column: antibiotics-10-00036.nxml--Peptides
Caption: Klebsiella spp., Acinetobacter baumannii, Pseudomonas aeruginosa, and Enterobacter spp. (ESKAPE) pathogens or C. albicans (**Table 1**)  Minimal growth inhibition concentrations (MICs) of Cec4-derived antimicrobial peptides (AMPs) against tested microorganisms (µg/mL, μM)G+C1C2C3C4C5C6C7C8C9C10C11C12C13C14C15C16C17C18C19C20C21C22C23C24
Genes (13): BBS9 C12orf57 C2 C3 C4A C5 C6 C7 C9 NUCLEOLIN PLAC8 SUPT20H TBL1XR1
